Source: Rummagene, which extracts columns of genes from supplementary tables. Genes are given as human symbols even where the study used another organism, and not in the table's order.

Genes (10): KRT18 SNRPF DDX41 NUCLEOLIN YBX3 SAMHD1 MIDEAS H4C1 EMD SUDS3
Column: v1.xml-Table_1-MDA-MB-468

Genes (7): NDRG1 SERBP1 THRAP3 CLIC1 GSTP1 KDM1A MFAP1
Column: v1.xml-Table_1-Unnamed_4

Genes (30): RBBP4 ELL HNRNPH1 ARPC3 SUDS3 HNRNPH2 HDAC2 TESK2 MBD2 KPNA4 ARPC4 EIF4B RBBP7 MYO6 HNRNPF DDX17 USP15 IQGAP1 LRRFIP1 STK38 SIN3A IPO7 IPO9 H4C1 THRAP3 MOB2 FLII MTA2 CLNS1A KDM1A
Column: v1.xml-Table_2-MDA-MB-468_1

Genes (22): OTUD4 MTA3 PRMT5 CLNS1A THRAP3 HNRNPF MAPK12 HSPA9 MTA2 WDR77 RAI14 GATAD2B SNRPD1 RCOR1 HDAC2 PFKFB2 WDR26 PSMC4 STK38 GSTP1 H2AC14 MBD2
Column: v1.xml-Table_2-Unnamed_4

Paper: PMC8355046
